Paper: PMC13394503
Source: Rummagene, which extracts columns of genes from supplementary tables. Genes are given as human symbols even where the study used another organism, and not in the table's order.

Column: AME2-9999-0-s001.xlsx-Table_S3-Table_S3_Prediction_of_therapeutic_drugs; AME2-9-1761-s001.xlsx-Table_S3-Table_S3_Prediction_of_therapeutic_drugs
Genes (9): BCL6, BRCA1, CEBPB, IFNG, IL1A, MMP9, SMARCA4, SYK, TYK2
